Paper: PMC10667339
Source: Rummagene, which extracts columns of genes from supplementary tables. Genes are given as human symbols even where the study used another organism, and not in the table's order.

Column: 41416_2023_Article_2468.nxml--Gene_name
Caption: CDK1 is a hub kinase that directly phosphorylates approximately **2**  The CDK1 substratesABI1AKAP12ANAPC1APLP2ARATAD5BADBCL2BCL2L11BIRC5BRCA1BUB1BUB1BCASP8CASP9CC2D1ACDC16CDC23CDC25ACDC25BCDC25CCDC27CDC7CDKN1BCEP55CHEK1CKAP2CSNK2A1CSNK2BCUX1DCTN6DDX3XDLG1DNMT1DUTE2F1ECT2EEF1DEEF2KEGFREIF4EBP1EIF4G2EPN1ERCC6LESPL1EZH2FANCGFEN1FOXK2FOXM1FOXO1GOLGA2GORASP1HMGA1HMGA2INCENPIREB2KAT5KAT7KHDRBS1KIF11KIF20BKIF22KIF2CKIF4AKMT5AKRT18KRT8LATS1LBRLIG1LMNAMAP2K1MAP4MAPK6MASTLMCL1MCM4MDM4MPLKIPMYOD1NCOA3NFAT5NIFKNINLNME1NPM1NSFL1CNUCKS1NUMA1NUP210NUP50NUP98NUSAP1ORC1PAPOLAPBKPIK3C2APIK3C3PITPNM1PLECPPP1CAPRDX1PRPS1PTHLHPTPN1PTPN2PTTG2RAB5BRAD9ARANBP2RANGAP1RAP1GAPRB1RCC1REPS2RFC1RNMTRPA2RPS3RPS6KB1RPTORRRM2RUNX1RUNX2SAMHD1SGO1SIRT1SIRT2SLBPSP1SQSTM1SREBF1STIM1STIP1SUN1SYN3TK1TOP2ATP53TP53BP1TP73TPX2TSC1UBA1UBE2AUBXN2BUSP16VCPIP1VIMWACWEE1ZC3HC1
Genes (153): STIP1 KIF2C RAP1GAP CEP55 SUN1 RPS3 CUX1 CASP9 NUP210 FOXO1 FOXK2 TP73 PRDX1 CDC7 ORC1 HMGA2 RPA2 NUP50 KRT18 DLG1 TK1 TPX2 RANBP2 ANAPC1 KRT8 SLBP REPS2 AKAP12 UBA1 LBR CDC23 CDC25A ESPL1 PPP1CA KIF20B ERCC6L EIF4G2 SGO1 SIRT1 IREB2 ZC3HC1 SAMHD1 PITPNM1 PTPN1 STIM1 MCM4 SP1 CDKN1B VCPIP1 NIFK TP53 KAT5 PAPOLA NUP98 BAD NUSAP1 EZH2 RFC1 FANCG CASP8 MASTL SREBF1 LMNA KIF22 BCL2 NSFL1C E2F1 BIRC5 LIG1 MCL1 RUNX1 FOXM1 UBXN2B BUB1 CSNK2A1 TOP2A PTPN2 PTTG2 RUNX2 CDC27 KHDRBS1 PIK3C2A EEF1D RAD9A EEF2K RPS6KB1 CKAP2 PRPS1 EIF4EBP1 RNMT MYOD1 ECT2 CSNK2B NCOA3 DNMT1 CHEK1 MAP4 APLP2 SQSTM1 TSC1 CDC16 RRM2 NPM1 SIRT2 SYN3 FEN1 TP53BP1 PLEC GOLGA2 DCTN6 BRCA1 USP16 ABI1 WEE1 UBE2A MPLKIP RPTOR NUMA1 DUT WAC BCL2L11 MAPK6 MDM4 VIM PTHLH AR BUB1B RCC1 PBK HMGA1 NINL KIF4A NME1 INCENP KMT5A CC2D1A LATS1 MAP2K1 RB1 ATAD5 RAB5B KIF11 DDX3X CDC25C CDC25B EGFR RANGAP1 PIK3C3 KAT7 NUCKS1 GORASP1 EPN1 NFAT5
